Paper: PMC12343307
Gene lists read by software from the paper's tables and supplementary files (Rummagene). Names were converted to human gene symbols, whatever the organism studied; row order is not kept.

Column: ACN3-12-1595-s002.pdf-0-IL6; ACN3-12-1595-s002.pdf-0-IL6_1
Genes (51): CCND1, CDH1, CDK2, CREB1, CXCL12, CXCL8, CYP3A4, EGFR, FBXW7, FOXA1, FOXO1, FOXO3, GATA2, GATA3, GRB2, GSK3B, HIF1A, HMGCR, HSP90AA1, IFNG, IGF1, IGF1R, KRAS, MAPK14, MEF2C, MET, MYH1, NFE2L2, NOTCH1, PARP1, PAX6, PAX7, PINK1, PPARG, PPARGC1A, PTEN, PTPN11, RUNX1, RUNX2, SCARB1, SIRT1, SLC2A4, SMAD2, SMAD3, SMAD4, SP1, SP3, SRC, STAT3, THBS1, TP53

Column: ACN3-12-1595-s002.pdf-1-TGFBR1; ACN3-12-1595-s002.pdf-1-TGFBR1_1
Genes (52): CARM1, CDC27, CDH5, CFTR, CYP1B1, E2F1, ECT2, ETS1, GJA1, HES1, HIPK2, HMGA2, HOXB4, HSP90B1, IL6R, IRF1, KHSRP, LAMP1, LAMP2, LDHA, LIF, LMO2, LPAR1, LRP5, MRC1, MYH2, MYL9, NFIA, NFIX, NLRP3, NOTCH2, NR2F2, PAX3, PHB1, PIK3CG, PLAU, PRDX3, PRKACB, RARA, RET, RXRA, SFRP1, SHC1, STAT1, STAT5A, TAB2, TERF2, THBS2, THRB, TOP1, XIAP, YAP1

Column: ACN3-12-1595-s002.pdf-2-FAS; ACN3-12-1595-s002.pdf-2-FAS_1
Genes (52): ABCA1, ABCB1, ADORA2B, ATG12, ATM, CCNA2, CCNG1, CCNT1, CDH11, CHUK, CX3CL1, CXCL2, CYP27B1, DKK2, DPYD, EYA4, FANCG, FZD5, FZD7, G3BP2, G6PC1, HAX1, HMGN2, HNF1B, HOXA10, IFNAR1, LDLR, MAFB, MAP2K4, MARCKS, MFF, MMP13, MYH4, PLAG1, PLK2, PPP2R5E, PRDM1, PRKAA2, PSAP, PTK2B, RHOB, ROR1, RRAS2, SEMA3A, SIGLEC1, SMAD5, STMN1, TAB3, TFPI, TSC1, WEE1, ZEB1

Column: ACN3-12-1595-s002.pdf-3-APAF1; ACN3-12-1595-s002.pdf-3-APAF1_1
Genes (41): APC, ARTN, BTG2, CA2, CAPRIN1, CCL3, CYB5A, EDNRA, EPB41L3, FOXJ3, FSTL1, GLS, HMGB2, KLF3, MT2A, MYT1, NEK6, NR5A2, PDS5B, PHLPP2, POLR3G, POU4F2, PTBP2, RGS5, SEMA6A, SLC6A8, SLC7A11, SP4, SPRY2, ST14, TAL1, TGIF1, TOX, TRIM27, VCAN, VEGFC, VHL, WDR77, WNK1, YWHAZ, ZBTB10
